Gene lists read by software from the paper's tables and supplementary files (Rummagene). Names were converted to human gene symbols, whatever the organism studied; row order is not kept.

Genes (5): TOP2A CENPF KIF23 TTK KIF20A
Column: 432_2025_Article_6144.nxml-Table_1-Gene

Paper: PMC11870995
